Paper: PMC2837904
Source: Rummagene, which extracts columns of genes from supplementary tables. Genes are given as human symbols even where the study used another organism, and not in the table's order.

Column: JBB2010-369549.nxml--Unnamed_0
Caption: of 6.1 · 10−18, was endometriosis with 119 molecules directly involved in this pathology (**Table 3**)  Molecules directly involved in endometriosis and networks in which they appear. IPA analysis indicated that several networks constituted by the predicted targets of the differentially expressed miRNAs include molecules known to be involved in endometriosisCytokinesCX3CL1CXCL13IL2IL4IL6IL8IL18SPP1TNFEnzymesDNMT1DNMT3ADNMT3BFN1GNASGSTP1HINT1KRASPDE4APDE4DPTGS2RAC1RAP1BREV3LRRM1 (includes EG:6240)SAT1XRCC6Growth FactorsCTGFFGF2INHBALEPTGFB1VEGFAIon ChannelsPKD2 (includes EG:5311)KinasesCSF1REGFRERBB2FLT1INSRJAK1KITMAPK4NTRK2PCK1PDGFRAPDGFRBPIK3R2SGK1STC1WEE1Ligand-Dependent Nuclear ReceptorsARESR1ESR2PPARGPeptidasesMESTMMP2PhosphatasesPPP3R1PTENPTP4A1Transcription RegulatorsBRCA1CITED2CREB1EGR1EMX2FOSFOXO1GATA3HIF1AID1JUNJUNBNRIP1RELSMAD6SMAD7SP2TP53WT1ZFP36Transmembrane ReceptorsITGB1ITGB3ITGB4TransportersATP1B1ATP2B2SLC6A6OthersANK3BCL2BIRC5BSGCAV2CCNA2COL18A1DCNEPS15ERRFI1EZRFBN1IRS2ITGA6LRP5MARCKS (includes EG:4082)SDC2TAL1THBS2TIMP2TMSB10TRAF2VIM
Genes (104): ANK3, AR, ATP1B1, ATP2B2, BCL2, BIRC5, BRCA1, BSG, CAV2, CCN2, CCNA2, CITED2, COL18A1, CREB1, CSF1R, CX3CL1, CXCL13, CXCL8, DCN, DNMT1, DNMT3A, DNMT3B, EGFR, EGR1, EMX2, EPS15, ERBB2, ERRFI1, ESR1, ESR2, EZR, FBN1, FGF2, FLT1, FN1, FOS, FOXO1, GATA3, GNAS, GSTP1, HIF1A, HINT1, ID1, IL18, IL2, IL4, IL6, INHBA, INSR, IRS2, ITGA6, ITGB1, ITGB3, ITGB4, JAK1, JUN, JUNB, KIT, KRAS, LEP, LRP5, MAPK4, MEST, MMP2, NRIP1, NTRK2, PCK1, PDE4A, PDE4D, PDGFRA, PDGFRB, PIK3R2, PPARG, PPP3R1, PTEN, PTGS2, PTP4A1, RAC1, RAP1B, REL, REV3L, SAT1, SDC2, SGK1, SLC6A6, SMAD6, SMAD7, SP2, SPP1, STC1, TAL1, TGFB1, THBS2, TIMP2, TMSB10, TNF, TP53, TRAF2, VEGFA, VIM, WEE1, WT1, XRCC6, ZFP36
